Paper: PMC8392194
Gene lists read by software from the paper's tables and supplementary files (Rummagene). Names were converted to human gene symbols, whatever the organism studied; row order is not kept.

Column: cancers-13-04197.nxml--Gene
Caption: in high-grade cancers [21]. The amplified genes are PARK2, MECOM, RAD51B, THSD4, and SKAP1 (**Table 2**)  Significant CNA genesANKS1BCSMD1DLG2DMDELAVL1ESR1FGF14KAZNLRP1BLSAMPMACROD2MECOMPARK2PDE4DPGM5RAD51BSKAP1THSD4WWOXZMAT4
Genes (20): MACROD2, LRP1B, MECOM, WWOX, KAZN, ESR1, ANKS1B, DMD, DLG2, ZMAT4, FGF14, PRKN, LSAMP, CSMD1, RAD51B, ELAVL1, SKAP1, THSD4, PDE4D, PGM5
